Paper: PMC8873195
Gene lists read by software from the paper's tables and supplementary files (Rummagene). Names were converted to human gene symbols, whatever the organism studied; row order is not kept.

Column: 41598_2022_6873_MOESM2_ESM.docx-27-3
Caption: SARS Cov-2 diagnostic test used at the CCTC is described in detail in the **Supplementary Information**  Supplementary Information 2
Genes (7): RPS20 RPS15 RPS19 RPS17 RPS16 RPS18 RPS21

Column: 41598_2022_6873_MOESM2_ESM.docx-27-4
Caption: SARS Cov-2 diagnostic test used at the CCTC is described in detail in the **Supplementary Information**  Supplementary Information 2
Genes (7): RPS25 RPS24 RPS26 RPS28 RPS27 RPS23 RPS29
